Source: Rummagene, which extracts columns of genes from supplementary tables. Genes are given as human symbols even where the study used another organism, and not in the table's order.

Genes (2031): AASDHPPT, ABCA1, ABCA7, ABCB1, ABCD2, ABCG1, ABHD15, ABHD3, ABHD5, ABHD6, ABLIM1, ABO, ABRAXAS1, ABTB1, ACAA1, ACER2, ACOT4, ACOX1, ACP3, ACSL1, ACSL4, ACSS2, ACTL10, ACTR6, ADAM28, ADAM8, ADAMTSL4, ADAP1, ADAP2, ADCY4, ADCY6, ADGRE2, ADGRE3, ADGRE5, ADGRG3, ADM, ADO, ADRA2A, AEBP1, AEBP2, AFF3, AGER, AGPAT2, AGPAT5, AGTRAP, AHSP, AIF1, AIRIM, AKAP1, AKAP11, AKAP5, ALDH1A2, ALDH5A1, ALG2, ALMS1, ALOX5, ALOX5AP, ALPK1, ALPL, AMIGO1, AMPD2, ANAPC1, ANKDD1A, ANKH, ANKRD13C, ANKRD13D, ANKRD22, ANKS1B, ANP32A, ANPEP, ANXA11, AOAH, AOC2, AOC3, AP5B1, APAF1, APBB1IP, APMAP, APOA1, APOBEC3A, APOBEC3B, APOBR, APOL2, APPL1, AQP10, AQP3, AQP9, ARAP1, ARAP3, ARG1, ARHGAP26, ARHGAP27, ARHGAP31, ARHGAP5, ARHGAP9, ARHGEF11, ARHGEF40, ARID5B, ARL11, ARL4C, ARL8A, ARMC1, ARMC12, ARMH2, ARPC4, ARRB2, ARRDC4, ARV1, ASB14, ASDURF, ASF1B, ASGR2, ASPH, ASPRV1, ASTL, ATG14, ATG16L2, ATG2A, ATOSB, ATP6V0A1, ATP6V0B, ATP6V0D1, ATP6V1B2, ATP8B2, AURKAIP1, AURKB, AURKC, AUTS2, AVIL, AVPI1, AVPR1A, AXIN2, B3GNT5, B3GNT7, B3GNT8, B3GNT9, B4GAT1, B9D2, BACH2, BAIAP2, BANK1, BANP, BASP1, BBS10, BBX, BCAS4, BCAT1, BCKDHB, BCKDK, BCL11A, BCL11B, BCL2, BCL2A1, BCL3, BCL6, BCL7A, BCL9L, BCORL1, BDP1, BEND5, BEX3, BEX5, BGLAP, BICDL2, BIK, BIN3, BIRC3, BLK, BLM, BLNK, BMERB1, BMX, BOLA1, BORCS8, BORCS8-MEF2B, BPI, BRI3, BRICD5, BRMS1, BST1, BTLA, BTN3A2, BTNL3, BTNL8, C10orf105, C11orf65, C12orf75, C15orf62, C17orf107, C19orf33, C19orf38, C1QTNF12, C1R, C1RL, C1orf115, C1orf116, C1orf198, C1orf54, C20orf96, C3orf62, C5AR1, C5AR2, C8orf88, CA1, CA11, CA4, CACNA1H, CADM4, CALHM6, CAMK2D, CAMK2N1, CAMK4, CAMKK1, CAMKK2, CAMP, CANT1, CAPN12, CAPN5, CAPNS2, CARD9, CARF, CARS2, CASD1, CASP5, CASP8AP2, CASS4, CATIP, CATSPERH, CAV2, CAVIN3, CBFA2T3, CBFB, CBLN3, CCDC125, CCDC152, CCDC17, CCDC3, CCDC50, CCDC71L, CCDC88B, CCDC9, CCDC9B, CCL20, CCL28, CCL3, CCL4, CCM2, CCN3, CCNB1IP1, CCNJL, CCR1, CCR3, CCR4, CCR5, CCR6, CCR7, CCT2, CD14, CD163L1, CD177, CD180, CD19, CD1E, CD200, CD200R1, CD22, CD24, CD28, CD2AP, CD300H, CD300LB, CD300LF, CD3D, CD40, CD40LG, CD5, CD58, CD59, CD63, CD79A, CD79B, CD8A, CD93, CD96, CDA, CDC14A, CDC23, CDC34, CDC42EP2, CDCA7L, CDIN1, CDK3, CDK5RAP3, CDKN1C, CDKN2AIP, CDR2, CEACAM1, CEACAM3, CEACAM4, CEBPB, CEBPD, CEBPE, CENPC, CENPS, CENPV, CEP19, CEP295NL, CEP63, CEP72, CES1, CFAP119, CFAP45, CFAP92, CFAP97, CFH, CFL2, CFLAR, CFP, CHAMP1, CHD6, CHI3L1, CHKA, CHMP2A, CHPF, CHPF2, CHRNA10, CHST13, CHST15, CHST8, CHSY1, CHURC1-FNTB, CIMAP1A, CIMAP1B, CIRSR, CITED4, CKAP4, CKS1B, CLDN9, CLEC18A, CLEC18B, CLEC2B, CLEC2L, CLEC4A, CLEC4D, CLEC4E, CLEC7A, CLEC9A, CLTB, CLTCL1, CLVS1, CMTM2, CNN1, CNN2, CNNM2, CNOT6L, CNPY3, CNR2, CNTNAP3, CNTNAP3C, COBLL1, COCH, COG2, COG6, COL10A1, COL18A1, COL7A1, COL9A2, COL9A3, COLGALT1, COP1, CORO2B, COX10, COXFA4L3, CPD, CPEB2, CPPED1, CPT1B, CR1, CR2, CRB2, CREB3L2, CREB5, CREM, CRISPLD2, CRK, CRY1, CRYM, CSAD, CSF2RA, CSF2RB, CSF3R, CSNK1A1L, CSNK1D, CSRNP1, CSTF2T, CTPS1, CTRC, CTSO, CTSW, CUEDC1, CX3CR1, CXCL1, CXCL10, CXCL16, CXCL5, CXCL6, CXCL8, CXCR1, CXCR2, CXCR3, CXCR5, CXCR6, CYBC1, CYP27A1, CYP2U1, CYP4F12, CYP4F3, CYP51A1, CYSTM1, CYTH3, CYTH4, CYYR1, DAAM2, DACT1, DAPK2, DAPK3, DBR1, DCDC2B, DCK, DDAH1, DDAH2, DDHD2, DDIT3, DDX18, DDX20, DDX24, DDX60, DDX60L, DEDD2, DEF8, DEFA3, DENND11, DENND3, DENND5A, DENND5B, DGAT2, DGLUCY, DHRS12, DHRS13, DHRS3, DHRS9, DHX34, DIPK1A, DIRAS1, DLEC1, DLG5, DNAAF2, DNAH17, DNAJB9, DNAJC19, DNAJC25-GNG10, DNAJC3, DNM1, DNTTIP1, DOCK4, DOCK5, DOCK9, DOK3, DOK4, DPEP2, DPEP3, DPP4, DPY19L4, DPYS, DRC1, DRC12, DRICH1, DSC2, DTX2, DUS2, DUSP1, DUSP16, DUSP18, DUSP8, DYNLT4, DYRK2, DYSF, E2F1, EBF1, ECE1, ECHDC3, ECM1, EDARADD, EDEM1, EEF1A1, EEF1B2, EEF2, EEIG1, EEPD1, EFCAB12, EFHD2, EFNA1, EGLN1, EGLN2, EGR1, EGR2, EGR3, EHBP1L1, EID1, EID2, EID3, EIF2AK3, EIF3C, EIF4EBP3, EIF5A2, ELAC1, ELAPOR1, ELF1, ELK4, ELL, ELMO3, EMILIN1, ENC1, ENKD1, ENPP4, ENPP5, ENTPD1, ENTPD2, EOMES, EPB41L2, EPB42, EPDR1, EPHA4, EPHB1, ERFE, ERGIC1, ESYT1, ETDC, ETS1, ETS2, ETV3, EXOC3L1, EXOC6, EXTL3, F12, F2RL1, F5, F8A1, F8A2, FAAH, FAM111B, FAM114A1, FAM133B, FAM13A, FAM151B, FAM167A, FAM167B, FAM169A, FAM174B, FAM193B, FAM209A, FAM209B, FAM20B, FAM20C, FAM216A, FAM241B, FAM3C, FAM3D, FAM43A, FAM53C, FAM89A, FANCF, FARP2, FASLG, FASTKD2, FBLN5, FBXL13, FBXL14, FBXL16, FBXL18, FBXL5, FBXO16, FBXO2, FBXO5, FBXO8, FBXW8, FCAR, FCER1A, FCER2, FCGR1A, FCGR2A, FCGR3B, FCGRT, FCHO2, FCMR, FCRL1, FCRL2, FCRL3, FCRLA, FDX1, FDX2, FES, FFAR2, FGD1, FGD3, FGD4, FGFBP1, FGR, FHL1, FHL3, FIGNL1, FKBP9, FKBPL, FLOT1, FLOT2, FMNL1, FN3K, FNIP1, FNTB, FOLR3, FOS, FOSB, FPR1, FPR2, FRAT1, FRAT2, FRMD3, FRY, FSTL3, FUT7, FUZ, FYCO1, G0S2, GAA, GAB2, GABARAP, GABRR2, GADD45G, GALK1, GALNT14, GAS2, GATD3, GBGT1, GCA, GCM1, GCNT1, GCNT4, GCNT7, GCOM1, GDPD3, GEMIN4, GEMIN6, GGT5, GHRL, GIMAP1-GIMAP5, GIMAP2, GIMAP5, GIMAP6, GIMAP7, GINS3, GIT2, GK, GKAP1, GLB1L, GLB1L2, GLIPR2, GLMN, GLO1, GLT1D1, GLUL, GLYATL2, GMFG, GNA12, GNAL, GNB2, GNG10, GNG13, GOLGA4, GOLGA6L9, GP1BB, GP5, GPALPP1, GPAT3, GPATCH2, GPATCH8, GPER1, GPR15, GPR160, GPR162, GPR171, GPR18, GPR183, GPR25, GPR27, GPR37L1, GPRC5D, GPRIN3, GPX3, GRAMD1A, GRAMD2B, GRB10, GRIN3B, GRIP2, GRK4, GSPT2, GSTM1, GSTM5, GTF2H3, GZMK, H2AC13, H2AC16, H2AC20, H2BC13, H2BC18, H3C3, H3C4, H3C7, H4C14, H4C3, H4C4, HACD2, HAL, HARBI1, HAUS4, HBEGF, HBG2, HBZ, HCAR2, HCAR3, HCCS, HCFC2, HCK, HCLS1, HDAC4, HDAC7, HDC, HECW2, HES1, HEY1, HIBADH, HIP1, HIRIP3, HK3, HLA-DOA, HLA-DOB, HLA-DPA1, HLA-DQA1, HLA-DQA2, HLA-DQB1, HLA-DQB2, HLA-DRA, HLA-G, HLX, HM13, HNRNPA1, HNRNPA1L3, HNRNPDL, HOMER3, HOPX, HOXB4, HP, HPS5, HRH2, HS1BP3, HSD3B7, HSDL2, HSF4, HSFX4, HSPA13, HSPA1A, HSPA6, HSPB3, HSPBAP1, HSPE1, HYCC2, HYLS1, IBA57, IBTK, ICAM1, ICAM3, ID1, ID2, ID3, IER5L, IFI44L, IFITM10, IFITM2, IFITM3, IFNAR1, IFNG, IFNGR2, IFNLR1, IFRD1, IFT54, IGF1R, IGF2R, IGFBP4, IGIP, IGLL5, IGSF6, IKBIP, IKZF2, IL10RB, IL12A, IL12RB2, IL13RA1, IL17RA, IL18RAP, IL1R1, IL1R2, IL1RAP, IL1RN, IL23A, IL24, IL27, IL2RB, IL4R, IL6R, IL7R, IMMP2L, IMPA2, IMPDH1, INAFM1, INCENP, INKA2, INPP4B, INPP5A, INSL3, INTS3, IP6K1, IQCN, IRAG1, IRAK3, IRF7, IRS1, IRS2, ISL2, ITGA5, ITGAM, ITGAX, ITGB1BP2, ITGB3BP, ITK, ITM2A, ITM2C, ITPK1, ITPKC, ITPR1, JADE1, JADE3, JAK3, JAML, JCHAIN, JDP2, JMJD6, JMY, JPT1, JRKL, JUND, KAT6B, KAT8, KATNBL1, KAZN, KBTBD8, KCNA3, KCND1, KCNE3, KCNG1, KCNH3, KCNH7, KCNJ15, KCNJ2, KCNK7, KCNRG, KCNS1, KDELR3, KDM4B, KDM6B, KIAA0040, KIAA0232, KIF13A, KIF19, KIF24, KIF27, KIF5C, KIR2DL3, KIR2DS4, KIR3DL1, KISS1R, KLF12, KLF16, KLF5, KLHL14, KLHL2, KLHL28, KLHL9, KLRB1, KNOP1, KPNA5, KREMEN1, KRT23, KRT86, KTI12, KY, LAMP2, LAMP5, LAMTOR4, LAPTM5, LARGE2, LAT2, LATS1, LAX1, LBH, LBR, LCAT, LCN10, LCN8, LCNL1, LDHB, LDLRAD3, LETM2, LGALS9C, LHFPL2, LILRA1, LILRA2, LILRA5, LILRA6, LILRB2, LILRB3, LIMK2, LIN37, LIN7A, LINGO3, LIPH, LIPN, LIPT2, LITAF, LMAN1, LMBR1, LMNB1, LMTK1, LOC102724594, LOXL1, LPAR2, LPCAT2, LRCH4, LRFN1, LRG1, LRIG1, LRP12, LRP3, LRRC25, LRRC39, LRRC3C, LRRC4, LRRC40, LRRC46, LRRC58, LRRC61, LRRK2, LRRN3, LRWD1, LSP1, LST1, LTB4R, LTBR, LTC4S, LTF, LTK, LY6G5B, LY6G6C, LY6G6D, LY9, LY96, LYG1, LYPD2, LYPD4, LYSMD1, LYVE1, MACROH2A1, MADCAM1, MAEA, MAEL, MAF, MAGEE1, MAGI2, MAK, MAMDC4, MAN1C1, MANSC1, MAP1LC3A, MAP2K2, MAP2K4, MAP3K11, MAP3K3, MAP4K4, MAP7, MAPK14, MAPK3, MAPRE3, MARCKS, MARK2, MARS2, MAST3, MB21D2, MBD6, MBLAC2, MBOAT2, MBOAT7, MCAT, MCEMP1, MCF2L2, MCM9, MCOLN1, MCPH1, MCTP2, MDFIC, MED25, MEF2B, MEFV, MEGF9, METTL25, METTL8, MEX3C, MFHAS1, MGAM, MGAT2, MIA, MICAL1, MICAL2, MICAL3, MIDN, MIIP, MILR1, MINPP1, MIPEP, MIS12, MIS18A, MKNK1, MKRN2, MLC1, MLF2, MLKL, MLLT1, MME, MMP25, MMP9, MNDA, MOB3A, MOCS1, MOCS3, MOV10L1, MPPE1, MPZ, MPZL1, MPZL2, MPZL3, MRAP, MRM1, MRM2, MROH6, MRPL19, MRPL28, MRPL39, MRPL50, MRPS18C, MS4A1, MS4A4E, MSANTD4, MSI2, MSL1, MSL3, MSR1, MSRB1, MSRB2, MTARC1, MTFP1, MTHFS, MTRFR, MTX1, MUC1, MVP, MX2, MXD1, MXD3, MYADM, MYBL1, MYBPC3, MYBPH, MYH10, MYH11, MYL4, MYO1F, MYO5C, MYO6, MYO9A, MYO9B, MZB1, N4BP2, NAA15, NABP1, NADK, NAIP, NAMPT, NAP1L5, NARF, NARS2, NAT1, NATD1, NBEAL2, NBPF1, NCAPH2, NCF1, NCF2, NCF4, NCKAP5L, NCLN, NDUFAF3, NECAB2, NECTIN1, NELL2, NEU1, NEURL2, NFAM1, NFE2, NFIL3, NHERF4, NHS, NHSL2, NIBAN1, NIBAN3, NINJ1, NIPA1, NKRF, NKX3-1, NKX6-2, NLGN3, NLRC4, NLRP12, NLRP6, NLRX1, NME4, NME8, NMNAT3, NOC3L, NOCT, NOD2, NOG, NOL11, NOL3, NOMO2, NOTCH1, NOTCH2NLR, NPDC1, NPEPL1, NPIPA7, NPL, NQO2, NR1D2, NR3C2, NR6A1, NRBF2, NRIP1, NRIP2, NSFL1C, NSG1, NSMCE3, NSUN7, NT5C1B-RDH14, NT5C2, NT5E, NTN4, NTNG2, NUAK2, NUBPL, NUDT15, NUDT16, NUDT8, NUFIP1, NUGGC, NUMB, NUP214, NUP35, OAS3, OAZ2, OAZ3, OBI1, OCIAD2, OCM, OGFRL1, OLAH, OLFM1, OLIG1, OMG, OPLAH, OPRL1, ORM1, OS9, OSBPL10, OSBPL1A, OSBPL2, OSCAR, OSGIN1, OSM, OTUD4, OTUD6B, OTX1, OXER1, OXSM, OXTR, P2RX5, P2RY10, P2RY13, P2RY8, PABPN1L, PACSIN2, PADI2, PADI4, PAICS, PAIP1, PAK1, PAK2, PALB2, PALM2AKAP2, PAM16, PANK2, PANX2, PAPLN, PAQR6, PARD6G, PARM1, PARVG, PATJ, PAX5, PCBP3, PCYOX1, PCYT1A, PDCD7, PDE12, PDE4D, PDE4DIP, PDGFD, PDIK1L, PDLIM7, PDXK, PEAK3, PECAM1, PEG10, PELI1, PERP, PEX12, PF4V1, PFKFB2, PFKFB3, PFKFB4, PGAP2, PGAP6, PGBD2, PGD, PGGHG, PGLYRP1, PGS1, PHACTR1, PHACTR2, PHC2, PHF21A, PHF24, PHF6, PHKA2, PHLDB2, PHLPP2, PHOSPHO1, PI3, PICALM, PIGK, PIGL, PIGW, PIGX, PIGY, PIK3CD, PIK3IP1, PIK3R1, PIK3R4, PIM3, PINK1, PINX1, PIP5K1B, PISD, PJA1, PKD2L2, PLAAT2, PLAUR, PLB1, PLBD1, PLCB2, PLCL1, PLEKHG1, PLEKHG3, PLEKHM1, PLEKHO2, PLIN3, PLIN4, PLIN5, PLK3, PLPP5, PLPPR2, PLXNC1, PNMT, PNP, PNPLA1, POC1A, POFUT4, POGLUT3, POLN, POLR1F, POR, POU2AF1, PPCDC, PPIL1, PPM1F, PPP1R12B, PPP1R16B, PPP1R3B, PPP2R3B, PPP2R5A, PPP4R1, PRAG1, PRAM1, PRAP1, PRDM4, PREX1, PRIM1, PRIM2, PRKCE, PRKCH, PRKCZ, PRMT2IP, PRMT5, PRMT6, PRMT9, PRNP, PROK2, PROM1, PRPS1, PRPS2, PRR13, PRR33, PRRG4, PRSS36, PSEN1, PSMB3, PSMD13, PSMD14, PSMD4, PSPN, PSTPIP1, PTAFR, PTEN, PTER, PTGDR2, PTGES, PTGS2, PTPN4, PTPN6, PTPRM, PTPRN, PTTG2, PVRIG, PXN, PYCARD, PYGL, PYGM, PYURF, QPCT, QPRT, QRSL1, QSOX1, QTGAL, R3HDM4, RAB11FIP1, RAB11FIP5, RAB20, RAB24, RAB30, RAB36, RAB39B, RAB3D, RAB40C, RADX, RAF1, RALB, RALBP1, RALGAPA2, RALGPS2, RAMP3, RANBP6, RAPGEF6, RAPSN, RARA, RASGRF2, RASGRP1, RASGRP3, RASGRP4, RASSF2, RBAK, RBAK-RBAKDN, RBBP9, RBKS, RBL2, RBM11, RBM43, RBM47, RBP7, RBPJ, RCAN3, RCN2, RCN3, RCVRN, RD3L, RDH14, RDH5, RECK, RELT, REM2, RENBP, REPS2, RETN, RFX2, RFX5, RFX7, RFXAP, RGL2, RGL3, RGL4, RGMB, RGS1, RGS14, RGS2, RHBDL1, RHOG, RHOH, RIGI, RIN3, RIOK2, RNASE3, RNASEK, RNASEL, RNASET2, RNF112, RNF125, RNF13, RNF130, RNF135, RNF141, RNF144B, RNF149, RNF175, RNF19B, RNF212B, RNF227, RNF24, RNF39, RNF6, RNMT, ROPN1L, RORA, RORC, RPGRIP1, RPL10, RPL10A, RPL23A, RPL27, RPL30, RPL35A, RPP38, RPS12, RPS21, RPS27, RPS28, RPS29, RPS6KA1, RRAGD, RRAS2, RRP12, RRP15, RRP1B, RSAD2, RSPH10B, RSPH3, RTF2, RTKN2, RTL6, RTN3, RUBCNL, RUFY4, RUNX3, RUSC2, RWDD2A, RXFP4, RXRA, S100A1, S100A11, S100A12, S100A13, S100A8, S100A9, S100B, S1PR1, S1PR4, SACS, SAP25, SBNO2, SC5D, SCART1, SCD, SCD5, SCGB1C1, SCGB3A2, SCLT1, SCO2, SCRN1, SDCBP, SEBOX, SECTM1, SEL1L3, SELENOO, SELL, SELPLG, SEMA3B, SEMA4A, SEMA4C, SEMA6B, SERHL2, SERINC2, SERPINA1, SERPINB1, SERPINI1, SERTAD3, SESN2, SETBP1, SFN, SFXN5, SGK1, SGPP1, SH2B2, SH2D1A, SH2D1B, SH2D2A, SH2D3C, SH3BP2, SH3TC2, SHISA5, SHKBP1, SHQ1, SHROOM1, SIGLEC5, SIGLEC7, SIGLEC9, SIMC1, SINHCAF, SIPA1L2, SIPA1L3, SIRAL2, SIRPA, SIRPB1, SIRPB2, SIRPD, SIRPG, SIRT6, SIT1, SKIC2, SKIC3, SLAIN1, SLC10A7, SLC11A1, SLC12A2, SLC12A9, SLC15A3, SLC15A4, SLC16A3, SLC16A5, SLC16A7, SLC19A1, SLC19A2, SLC22A1, SLC22A15, SLC22A4, SLC24A4, SLC25A12, SLC25A29, SLC25A32, SLC25A37, SLC25A44, SLC25A51, SLC26A8, SLC29A4, SLC2A14, SLC2A3, SLC35D3, SLC35F2, SLC37A3, SLC38A1, SLC39A10, SLC39A8, SLC41A1, SLC43A2, SLC45A4, SLC49A3, SLC4A10, SLC4A4, SLC51A, SLC5A9, SLC66A2, SLC67A1, SLC6A6, SLC7A5, SLC7A7, SLC8A1, SLC9A8, SLFN5, SLPI, SMAD5, SMAD7, SMAP2, SMARCD3, SMG8, SMIM13, SMIM5, SMN2, SMPDL3B, SNRNP27, SNX10, SNX25, SOCS3, SOD2, SOFU1, SORL1, SP4, SPACA6, SPACA9, SPACDR, SPATA2L, SPATA45, SPDYC, SPI1, SPIB, SPIDR, SPINK8, SPINT1, SPOCK2, SRPK1, SRR, SSH2, SSH3, ST20-MTHFS, ST3GAL2, ST3GAL6, ST6GALNAC2, ST8SIA4, STAB1, STAG3, STAP1, STARD10, STARD4, STAT5A, STAT5B, STEAP4, STRBP, STX10, STX3, STYXL1, SUCLG2, SUCNR1, SULF2, SULT1A1, SULT1A2, SULT1B1, SUSD2, SWAP70, SYCP3, SYP, TACC3, TACSTD2, TAF4B, TALDO1, TAMALIN, TAPBP, TAS2R40, TASL, TASOR2, TBC1D10B, TBC1D31, TBC1D3L, TBCCD1, TBKBP1, TBL1X, TBXAS1, TCAF1, TCAF2, TCAP, TCEAL1, TCEAL3, TCF12, TCF7, TCIRG1, TCL1A, TCL1B, TCN1, TCTN3, TDP1, TECPR2, TEFM, TERB2, TESPA1, TET2, TEX54, TFAM, TFEB, TGFA, TGFBR3, TGM3, THBD, THBS3, THEMIS, THEMIS2, THNSL1, THNSL2, THOC3, THUMPD3, TIGD2, TIGD3, TIMELESS, TIMP2, TIPE2, TKT, TLE1, TLE3, TLR1, TLR2, TLR4, TLR6, TLR8, TLR9, TM4SF1, TMA16, TMC4, TMCC1, TMCC3, TMED7, TMEM120A, TMEM121B, TMEM123, TMEM126B, TMEM132A, TMEM14A, TMEM150B, TMEM154, TMEM156, TMEM176A, TMEM176B, TMEM177, TMEM191B, TMEM191C, TMEM204, TMEM234, TMEM238, TMEM263, TMEM272, TMEM38B, TMEM45B, TMEM71, TMEM86B, TMEM88, TMPO, TMT1B, TMTC1, TNF, TNFAIP2, TNFAIP3, TNFAIP6, TNFRSF10C, TNFRSF12A, TNFRSF13B, TNFRSF13C, TNFRSF17, TNFRSF1A, TNFRSF1B, TNFRSF9, TNFSF13B, TNFSF14, TNIP1, TNNI2, TNNT1, TOGARAM1, TOM1, TOMM70, TOR1AIP2, TOX, TOX2, TP53I11, TP53INP2, TPCN2, TPD52, TPD52L2, TPST1, TRABD, TRAF5, TRAPPC14, TRAPPC2B, TRAT1, TREM1, TREML2, TRIB1, TRIB3, TRIM10, TRIM25, TRIM27, TRIM32, TRIM40, TRIM61, TRIM68, TRIM7, TRIP6, TRMT10C, TRMT5, TRPM6, TRUB1, TSEN34, TSHZ1, TSHZ3, TSKS, TSLIG3B, TSPAN13, TSPAN16, TSPO, TSR1, TSSK4, TTC24, TTC9B, TTLL4, TUBA1A, TUBB2A, TUBE1, TUFT1, TUSC1, TUT7, TWIST2, TXLNG, TXN, TXNDC5, TYK2, TYMP, TYROBP, UBALD2, UBASH3A, UBE2B, UBE2D1, UBE2R2, UBE3A, UBE3C, UBIAD1, UBTD1, UBXN2B, UGDH, ULK1, UNC5A, UNC93B1, UNG, UPK1A, UPK3B, UPK3BL1, UPP1, USB1, USP15, USP32, USP4, USP45, USP54, USP6NL, UST, UTP23, UTP25, UTS2, VASP, VCPKMT, VEGFA, VEGFC, VENTX, VMP1, VNN1, VNN2, VPREB3, VPS37C, VPS9D1, VSIG1, VSIG4, VSIR, VSTM1, WAS, WDFY3, WDR3, WDR89, WFIKKN1, WHRN, WLS, WNT1, WNT7A, WWC3, WWOX, WWP2, XKR3, XKR8, XPO4, XPO6, XYLT1, YES1, YIPF1, YPEL3, ZBTB1, ZBTB10, ZBTB16, ZBTB33, ZBTB41, ZBTB47, ZBTB48, ZBTB5, ZBTB6, ZBTB9, ZC3H3, ZCCHC4, ZDHHC18, ZDHHC19, ZDHHC2, ZFP3, ZFP30, ZFP36L1, ZFP36L2, ZFP41, ZFP62, ZFP82, ZFTRAF1, ZFYVE16, ZHX1, ZHX3, ZIK1, ZKSCAN2, ZMYND15, ZNF10, ZNF107, ZNF117, ZNF134, ZNF146, ZNF154, ZNF17, ZNF181, ZNF184, ZNF200, ZNF219, ZNF22, ZNF253, ZNF268, ZNF273, ZNF28, ZNF286A, ZNF304, ZNF329, ZNF331, ZNF333, ZNF341, ZNF35, ZNF354B, ZNF354C, ZNF37A, ZNF395, ZNF404, ZNF416, ZNF419, ZNF420, ZNF429, ZNF43, ZNF430, ZNF436, ZNF439, ZNF441, ZNF467, ZNF502, ZNF510, ZNF516, ZNF525, ZNF526, ZNF530, ZNF540, ZNF543, ZNF549, ZNF550, ZNF551, ZNF567, ZNF570, ZNF571, ZNF582, ZNF609, ZNF624, ZNF644, ZNF649, ZNF674, ZNF675, ZNF71, ZNF737, ZNF746, ZNF761, ZNF763, ZNF773, ZNF786, ZNF787, ZNF79, ZNF792, ZNF813, ZNF816, ZNF829, ZNF831, ZNF845, ZNF91, ZNF92, ZNG1F, ZSCAN12, ZSCAN21, ZSWIM3, ZW10, ZXDA, ZXDB, ZZZ3
Column: 41598_2024_60945_MOESM1_ESM.xls-TableS1-name

Genes (681): ABCA7, ABCC3, ABLIM3, ABO, ACCSL, ACER2, ACMSD, ADAM9, ADAMTS2, ADCY6, ADGRE3, ADM5, ADORA2B, ADRA2A, AFAP1, AGMO, AGPAT1, AK5, AKAP19, AKAP5, ALOX12, ALOX15B, ALPL, ANGPT1, ANK1, ANKDD1A, ANO6, ANXA3, APOL2, APP, AQP1, AQP10, AREG, ARG1, ARHGAP21, ARHGAP6, ARHGEF10, ARHGEF12, ARHGEF40, ARL5B, ARMC3, AS3MT, ASTL, ATP6V0A1, ATP9A, ATXN1L, AUTS2, AVPI1, AVPR1A, AZU1, B3GAT1, B3GNT7, B3GNT8, BAIAP2, BAMBI, BCAS4, BCL2L2, BCL6, BEAN1, BEND2, BEST2, BEX3, BGLAP, BLTP3A, BMP6, BPI, BTG3, BTNL3, BTNL8, C11orf65, C12orf75, C12orf76, C19orf33, C19orf73, C1QB, C1QC, C1orf198, C3orf62, C4BPA, CA6, CABP4, CABP5, CADM2, CALD1, CAPN1, CARMIL3, CATSPERH, CAV2, CAVIN2, CCDC192, CCDC3, CCDC70, CCDC88B, CCL3, CCNT1, CCR10, CCT6B, CD177, CD180, CD248, CD300LF, CD69, CD83, CDC14B, CDC42EP2, CDR2L, CEACAM3, CEACAM4, CEACAM6, CEACAM8, CEBPE, CEMIP2, CENPW, CEP19, CETP, CFAP161, CGREF1, CHST8, CIMAP1A, CISD1, CKS2, CLDN9, CLEC18B, CLEC2L, CLEC3B, CLU, CNFN, CNN1, COL10A1, COL17A1, COL6A3, CORT, COX7A1, COXFA4L3, CPED1, CPLX1, CPNE5, CRACD, CRAT, CREB5, CREM, CRYM, CSF2RA, CTIF, CTSA, CTSG, CTTN, CTU1, CXCL2, CXCL3, CXCR1, CXCR2, CXCR4, CYP1B1, CYP4F12, CYP4F3, CYYR1, DAP, DBNDD1, DCSTAMP, DDAH1, DDIT4, DDX3Y, DEFA1B, DEFA3, DEFA4, DHRS13, DHRS9, DLG5, DMTN, DNAAF11, DNAAF19, DNAJB13, DNASE1L2, DNM1, DOK6, DRC7, DRICH1, DSC2, DTYMK, DUSP18, DUSP2, DUSP5, ECM1, ECRG4, EDDM13, EEF1AKMT4, EFNA1, EGF, EGR1, EGR2, EHD2, EHD3, ELANE, ELOVL7, ENC1, ENDOD1, ENKUR, EPDR1, EPOR, ERMN, ERN1, ERRFI1, ESAM, EXOC3L1, F12, F13A1, F2RL3, FAM167B, FAM187A, FAM187B, FAM240C, FANK1, FAXDC2, FBLN5, FCGR3B, FFAR2, FGFBP1, FHIT, FHL1, FN3K, FOLR3, FOS, FOSB, FOSL2, FPR2, FRMD3, FSIP1, FSTL1, FUT7, G0S2, GABARAPL1, GAL3ST4, GASK1A, GCOM1, GCSAML, GDPD3, GET1, GET1-SH3BGR, GGT5, GGTA1, GIN1, GJB5, GLB1L2, GLDC, GLTPD2, GLYATL2, GNA12, GNAO1, GNAS, GNB5, GNG11, GNG13, GOLPH3L, GP1BA, GP5, GP6, GPER1, GPR153, GPR88, GPRC5D, GPRIN3, GRAP2, GRB14, GSTM5, GSTO2, GUCY1A1, H1-0, H1-5, H1-6, H2AC11, H2AC13, H2AC19, H2AC8, H2BC11, H2BC12, H2BC21, H2BC4, H2BC7, H2BC8, H2BC9, H3C12, H3C3, H3C7, HBE1, HBG1, HBG2, HCAR2, HCAR3, HELB, HLA-DQA2, HLX, HOMER2, HP, HPGD, HSFX4, HSPA1A, HSPA6, HSPB3, HTRA1, ICAM1, ID1, IFI6, IFIT1, IFIT2, IFIT3, IFNL1, IGLL5, IL12A, IL17C, INSL3, IRS1, ISCA1, ISL2, ITGA2B, ITGB1, ITGB3, ITGB5, JADE3, JAM3, JAML, JCHAIN, JMY, JOSD1, KCNA3, KCND3, KCNJ15, KCNMB1, KCTD20, KIF3C, KIR2DL1, KIR2DL4, KIR3DL1, KISS1R, KLF11, KLF9, KLHL35, KLRC4, KREMEN1, KRT23, KRT86, LAMP5, LAMTOR4, LANCL3, LCN8, LDLRAD3, LEFTY1, LGALS9C, LGALSL, LHFPL6, LIAT1, LILRB3, LIMS2, LMNA, LOC102724023, LOC102724428, LPAR2, LRP12, LRP8, LRRC32, LRRC3C, LRRC61, LRRC8B, LRRN3, LTBP1, LTC4S, LTK, LY6G6D, LY6G6F, LY6G6F-LY6G6D, LYSMD1, MAEL, MAFF, MANSC1, MAOB, MAP1A, MAP3K8, MBOAT4, MCUR1, ME1, MED18, MERTK, METRNL, METTL13, MFAP3L, MFSD2B, MGLL, MIA, MMP1, MMP25, MMRN1, MOV10L1, MPIG6B, MPO, MS4A3, MS4A4A, MSANTD3, MSLN, MSRB3, MT1F, MTARC1, MTFP1, MTSS2, MTURN, MYEOV, MYL4, MYL9, MYLK, MYO5C, MYZAP, NABP1, NAP1L5, NBPF3, NCAPD3, NCBP2L, NCK2, NEURL1B, NEURL2, NFKBIA, NFKBIZ, NID1, NME4, NOCT, NOG, NOS3, NOSIP, NPIPA7, NR4A1, NR4A2, NTN4, NXF3, OCM, ODC1, OLAH, OLFM2, OLFM4, OPA1, OR2W3, ORM1, OSBP2, OST4, OTX1, OXT, OXTR, P2RX1, P3H3, PADI2, PAQR8, PARD3, PARD6G, PARS2, PARVB, PCSK6, PCYT1B, PDE4B, PDE4D, PDE5A, PDE9A, PEAK3, PEAR1, PEG10, PELI1, PER1, PEX11A, PGRMC1, PHF7, PHLDA1, PHOX2A, PIK3R1, PKHD1L1, PLA2G12A, PLCH1, PLK2, PLOD2, PLXNB3, PNMA1, PNMA6A, POC1A, POLN, POLR3K, PPBP, PPIAL4H, PPM1L, PPP1R14A, PPP1R16B, PPP1R3B, PRDM1, PRDM4, PRKAR1B, PRKAR2B, PROS1, PRR16, PRRG4, PRSS27, PRSS50, PRSS57, PRTN3, PSD, PTAFR, PTGS1, PTGS2, PTPN12, PTPRF, PTPRM, PTPRN, PTX3, PXDC1, PZP, RAB11FIP5, RAB3D, RAB6B, RAMP3, RBM47, RBP5, RD3L, RGS1, RGS18, RGS6, RHOBTB1, RLN1, RLN2, RNASE3, RNASEH2A, RNF125, RNF212B, RORA, RRM2, RSAD2, RSPH1, RSPH10B2, RSU1, RUFY1, RUNX3, S1PR4, SAC3D1, SAMSN1, SC5D, SCART1, SCO2, SCYGR4, SDE2, SDHAF4, SELP, SEMA6B, SEPTIN4, SERINC2, SH3BGRL2, SH3TC2, SHC2, SHISAL2B, SIK1, SLC10A3, SLC13A3, SLC18A2, SLC22A1, SLC24A3, SLC35D3, SLC45A3, SLC6A4, SLC7A5, SLC8A3, SMAD1, SMIM3, SMIM5, SNCA, SNN, SNPH, SNX7, SOX8, SPACA6, SPAG4, SPARC, SPDYC, SPOCD1, SPTSSB, SPX, SRC, SRPK3, SSTR3, STARD10, STEAP4, STON1, STRIP2, SUCNR1, SULT1A3, SUSD1, SYN1, SYNM, TAMALIN, TBC1D3F, TCAP, TCN1, TDRP, TEKT2, TENT5C, TFF3, TFPI, TGFB1I1, TGFBR3, THBS1, THSD8, TIGD3, TIPE2, TJP2, TLN1, TLR5, TM4SF1, TMC4, TMEM119, TMEM158, TMEM163, TMEM17, TMEM176A, TMEM176B, TMEM191B, TMEM191C, TMEM265, TMEM272, TMEM88, TMSB15A, TMSB4Y, TNF, TNFAIP3, TNFAIP6, TNFRSF10C, TNFSF10, TNFSF4, TNFSF9, TNNT1, TPM1, TPM4, TRAPPC10, TRAPPC3L, TREML1, TRIM10, TRIM58, TRIM7, TSC22D1, TSKS, TSPAN9, TSPOAP1, TSSK4, TTC7B, TUBA4B, TUBB1, TUBB2A, TWF1, TXNDC5, U2AF1, UFSP1, USP6NL, VCL, VEGFC, VEPH1, VIL1, VPREB1, VPREB3, VSIG4, VWF, WASF3, WFDC1, WFIKKN1, WHRN, WNT11, XK, YES1, ZBTB16, ZBTB43, ZC3H12A, ZDHHC19, ZMYND12, ZMYND15, ZNF185, ZNF331, ZNF367, ZNF385D, ZNF441, ZNF484, ZNF620, ZNF664, ZNF837
Column: 41598_2024_60945_MOESM1_ESM.xls-Table_S3-GeneID

Genes (683): ABCA7, ABCC3, ABLIM3, ABO, ACCSL, ACER2, ACMSD, ADAM9, ADAMTS2, ADCY6, ADGRE3, ADM5, ADORA2B, ADRA2A, AFAP1, AGMO, AGPAT1, AK5, AKAP19, AKAP5, ALOX12, ALOX15B, ALPL, ANGPT1, ANK1, ANKDD1A, ANO6, ANXA3, APOL2, APP, AQP1, AQP10, AREG, ARG1, ARHGAP21, ARHGAP6, ARHGEF10, ARHGEF12, ARHGEF40, ARL5B, ARMC3, AS3MT, ASTL, ATP6V0A1, ATP9A, ATXN1L, AUTS2, AVPI1, AVPR1A, AZU1, B3GAT1, B3GNT7, B3GNT8, BAIAP2, BAMBI, BCAS4, BCL2L2, BCL6, BEAN1, BEND2, BEST2, BEX3, BGLAP, BLTP3A, BMP6, BPI, BTG3, BTNL3, BTNL8, C11orf65, C12orf75, C12orf76, C19orf33, C19orf73, C1QB, C1QC, C1orf198, C3orf62, C4BPA, CA6, CABP4, CABP5, CADM2, CALD1, CAPN1, CARMIL3, CATSPERH, CAV2, CAVIN2, CCDC192, CCDC3, CCDC70, CCDC88B, CCL3, CCNT1, CCR10, CCT6B, CD177, CD180, CD248, CD300LF, CD69, CD83, CDC14B, CDC42EP2, CDR2L, CEACAM3, CEACAM4, CEACAM6, CEACAM8, CEBPE, CEMIP2, CENPW, CEP19, CETP, CFAP161, CGREF1, CHST8, CIMAP1A, CISD1, CKS2, CLDN9, CLEC18B, CLEC2L, CLEC3B, CLU, CNFN, CNN1, COL10A1, COL17A1, COL6A3, CORT, COX7A1, COXFA4L3, CPED1, CPLX1, CPNE5, CRACD, CRAT, CREB5, CREM, CRYM, CSF2RA, CTIF, CTSA, CTSG, CTTN, CTU1, CXCL2, CXCL3, CXCR1, CXCR2, CXCR4, CYP1B1, CYP4F12, CYP4F3, CYYR1, DAP, DBNDD1, DCSTAMP, DDAH1, DDIT4, DDX3Y, DEFA1B, DEFA3, DEFA4, DHRS13, DHRS9, DLG5, DMTN, DNAAF11, DNAAF19, DNAJB13, DNASE1L2, DNM1, DOK6, DRC7, DRICH1, DSC2, DTYMK, DUSP18, DUSP2, DUSP5, ECM1, ECRG4, EDDM13, EEF1AKMT4, EFNA1, EGF, EGR1, EGR2, EHD2, EHD3, ELANE, ELOVL7, ENC1, ENDOD1, ENKUR, EPDR1, EPOR, ERMN, ERN1, ERRFI1, ESAM, EXOC3L1, F12, F13A1, F2RL3, FAM167B, FAM187A, FAM187B, FAM240C, FANK1, FAXDC2, FBLN5, FCGR3B, FFAR2, FGFBP1, FHIT, FHL1, FN3K, FOLR3, FOS, FOSB, FOSL2, FPR2, FRMD3, FSIP1, FSTL1, FUT7, G0S2, GABARAPL1, GAL3ST4, GASK1A, GCOM1, GCSAML, GDPD3, GET1, GET1-SH3BGR, GGT5, GGTA1, GIN1, GJB5, GLB1L2, GLDC, GLTPD2, GLYATL2, GNA12, GNAO1, GNAS, GNB5, GNG11, GNG13, GOLPH3L, GP1BA, GP5, GP6, GPER1, GPR153, GPR88, GPRC5D, GPRIN3, GRAP2, GRB14, GSTM5, GSTO2, GUCY1A1, H1-0, H1-5, H1-6, H2AC11, H2AC13, H2AC19, H2AC8, H2BC11, H2BC12, H2BC21, H2BC4, H2BC7, H2BC8, H2BC9, H3C12, H3C3, H3C7, HBE1, HBG1, HBG2, HCAR2, HCAR3, HELB, HLA-DQA2, HLX, HOMER2, HP, HPGD, HSFX4, HSPA1A, HSPA6, HSPB3, HTRA1, ICAM1, ID1, IFI6, IFIT1, IFIT2, IFIT3, IFNL1, IGLL5, IL12A, IL17C, INSL3, IRS1, ISCA1, ISL2, ITGA2B, ITGB1, ITGB3, ITGB5, JADE3, JAM3, JAML, JCHAIN, JMY, JOSD1, KCNA3, KCND3, KCNJ15, KCNMB1, KCTD20, KIF3C, KIR2DL1, KIR2DL4, KIR3DL1, KISS1R, KLF11, KLF9, KLHL35, KLRC4, KREMEN1, KRT23, KRT86, LAMP5, LAMTOR4, LANCL3, LCN8, LDLRAD3, LEFTY1, LGALS9C, LGALSL, LHFPL6, LIAT1, LILRB3, LIMS2, LMNA, LOC102724023, LPAR2, LRP12, LRP8, LRRC32, LRRC3C, LRRC61, LRRC8B, LRRN3, LTBP1, LTC4S, LTK, LY6G6D, LY6G6F, LY6G6F-LY6G6D, LYSMD1, MAEL, MAFF, MANSC1, MAOB, MAP1A, MAP3K8, MBOAT4, MCUR1, ME1, MED18, MERTK, METRNL, METTL13, MFAP3L, MFSD2B, MGLL, MIA, MMP1, MMP25, MMRN1, MOV10L1, MPIG6B, MPO, MS4A3, MS4A4A, MSANTD3, MSANTD3-TMEFF1, MSLN, MSRB3, MT1F, MTARC1, MTFP1, MTSS2, MTURN, MYEOV, MYL4, MYL9, MYLK, MYO5C, MYZAP, NABP1, NAP1L5, NBPF3, NCAPD3, NCBP2L, NCK2, NEURL1B, NEURL2, NFKBIA, NFKBIZ, NID1, NME4, NOCT, NOG, NOMO2, NOS3, NOSIP, NPIPA7, NR4A1, NR4A2, NTN4, NXF3, OCM, ODC1, OLAH, OLFM2, OLFM4, OPA1, OR2W3, ORM1, OSBP2, OST4, OTX1, OXT, OXTR, P2RX1, P3H3, PADI2, PAQR8, PARD3, PARD6G, PARS2, PARVB, PCSK6, PCYT1B, PDE4B, PDE4D, PDE5A, PDE9A, PEAK3, PEAR1, PEG10, PELI1, PER1, PEX11A, PGRMC1, PHF7, PHLDA1, PHOX2A, PIK3R1, PKHD1L1, PLA2G12A, PLCH1, PLK2, PLOD2, PLXNB3, PNMA1, PNMA6A, POC1A, POLN, POLR3K, PPBP, PPIAL4H, PPM1L, PPP1R14A, PPP1R16B, PPP1R3B, PRDM1, PRDM4, PRKAR1B, PRKAR2B, PROS1, PRR16, PRRG4, PRSS27, PRSS50, PRSS57, PRTN3, PSD, PTAFR, PTGS1, PTGS2, PTPN12, PTPRF, PTPRM, PTPRN, PTX3, PXDC1, PZP, RAB11FIP5, RAB3D, RAB6B, RAMP3, RBM47, RBP5, RD3L, RFLNA, RGS1, RGS18, RGS6, RHOBTB1, RLN1, RLN2, RNASE3, RNASEH2A, RNF125, RNF212B, RORA, RRM2, RSAD2, RSPH1, RSPH10B2, RSU1, RUFY1, RUNX3, S1PR4, SAC3D1, SAMSN1, SC5D, SCART1, SCO2, SCYGR4, SDE2, SDHAF4, SELP, SEMA6B, SEPTIN4, SERINC2, SH3BGRL2, SH3TC2, SHC2, SHISAL2B, SIK1, SLC10A3, SLC13A3, SLC18A2, SLC22A1, SLC24A3, SLC35D3, SLC45A3, SLC6A4, SLC7A5, SLC8A3, SMAD1, SMIM3, SMIM5, SNCA, SNN, SNPH, SNX7, SOX8, SPACA6, SPAG4, SPARC, SPDYC, SPOCD1, SPTSSB, SPX, SRC, SRPK3, SSTR3, STARD10, STEAP4, STON1, STRIP2, SUCNR1, SULT1A3, SUSD1, SYN1, SYNM, TAMALIN, TBC1D3F, TCAP, TCN1, TDRP, TEKT2, TENT5C, TFF3, TFPI, TGFB1I1, TGFBR3, THBS1, THSD8, TIGD3, TIPE2, TJP2, TLN1, TLR5, TM4SF1, TMC4, TMEM119, TMEM158, TMEM163, TMEM17, TMEM176A, TMEM176B, TMEM191B, TMEM191C, TMEM265, TMEM272, TMEM88, TMSB15A, TMSB4Y, TNF, TNFAIP3, TNFAIP6, TNFRSF10C, TNFSF10, TNFSF4, TNFSF9, TNNT1, TPM1, TPM4, TRAPPC10, TRAPPC3L, TREML1, TRIM10, TRIM58, TRIM7, TSC22D1, TSKS, TSPAN9, TSPOAP1, TSSK4, TTC7B, TUBA4B, TUBB1, TUBB2A, TWF1, TXNDC5, U2AF1, UFSP1, USP6NL, VCL, VEGFC, VEPH1, VIL1, VPREB1, VPREB3, VSIG4, VWF, WASF3, WFDC1, WFIKKN1, WHRN, WNT11, XK, YES1, ZBTB16, ZBTB43, ZC3H12A, ZDHHC19, ZMYND12, ZMYND15, ZNF185, ZNF331, ZNF367, ZNF385D, ZNF441, ZNF484, ZNF620, ZNF664, ZNF837
Column: 41598_2024_60945_MOESM1_ESM.xls-Table_S3-name

Paper: PMC11068872 (part 2 of 4)
